Paper: PMC2773936
Gene lists read by software from the paper's tables and supplementary files (Rummagene). Names were converted to human gene symbols, whatever the organism studied; row order is not kept.

Column: pone.0007803.s010.xlsx-Feuil1-TLR
Caption: except for the annealing temperature and in some cases for the number of cycles (**Table S10**)  Oligonucleotides and PCR conditions used for analysis of TLR genes.(0.01 MB XLSX)  Click here for additional data file
Genes (8): TLR8, TLR1, TLR9, TLR6, TLR3, TLR2, TLR5, TLR10
